Paper: PMC10866908 (part 2 of 2)
Gene lists read by software from the paper's tables and supplementary files (Rummagene). Names were converted to human gene symbols, whatever the organism studied; row order is not kept.

Column: 41467_2024_45561_MOESM7_ESM.xlsx-control_vs_KO_1_annotated_di-geneId
Genes (551): ABCB4, ABLIM3, ACTB, ACTRT1, ACVR1C, ADAM19, ADAM9, ADAP2, ADGRA2, ADGRL4, ADSL, AFF1, AGTR1, AHCYL2, AHR, AKAP13, AKAP6, AKIRIN2, ALDH1B1, ALDH1L1, ALDH2, ALDH5A1, AMOTL1, ANKDD1A, ANKRD44, ANXA6, APBA2, APBB1IP, APOL3, ARHGAP15, ARHGAP24, ARHGAP25, ARHGAP26, ARHGAP42, ARHGAP6, ARHGEF25, ARID1B, ARMC3, ARMCX4, ARSG, ASRGL1, ASXL3, ATOX1, ATP8A1, ATP8B1, ATRNL1, AUTS2, AVL9, B3GALNT2, B3GALT5, B4GALT6, BAIAP2, BARD1, BARX1, BEND5, BFAR, BHLHA15, BSN, C12orf42, C1orf21, CALD1, CAMK1, CAPN9, CAPRIN1, CASR, CCDC15, CCDC18, CCDC187, CCDC198, CCDC88C, CD48, CD5L, CDC42EP3, CDH13, CDH17, CDK5RAP2, CDK6, CDKAL1, CEMIP2, CEP112, CEP135, CEP44, CHST11, CIMAP1C, CITED1, CLASP2, CLDN22, CLMN, CLNK, CLNS1A, CMTM7, CNTF, CNTNAP2, COG6, COL15A1, COL21A1, COL27A1, COL4A4, COLGALT2, CORO2A, CREB5, CSNK2A3, CTBP2, CTPS2, CUBN, CUL4B, CYLC1, CYP4F22, CYRIA, CYSLTR1, CYSLTR2, DAPP1, DCAF8, DCDC1, DCLK2, DDX47, DEFB118, DENND1A, DEPDC5, DHX15, DIS3L2, DLGAP5, DNAAF5, DNAH6, DNAJC1, DNAJC6, DNAJC8, DOC2B, DOCK2, DPYSL3, DRAM1, DRC8, DTHD1, DTNB, DTNBP1, DYNC1I2, EDA, EDEM1, EFEMP1, EHF, EIF3E, ELP4, EML4, EML6, ENOSF1, ENPEP, ENTREP2, EP400, EPHA5, EPM2A, ERGIC1, ESM1, ESRP1, EXOC6, EXT1, F2RL1, FAM107B, FAM110A, FAM135A, FAM13A, FAM180A, FAM221A, FAM3C, FASLG, FBXO21, FBXW11, FCER1A, FCGR1A, FECH, FERRY3, FGGY, FLVCR2, FMNL2, FNBP1, FOXP1, FOXQ1, FRMD3, FRMD4A, FSTL1, FYB1, GADL1, GALK2, GCNT2, GDPD4, GLG1, GM2A, GNAO1, GNG7, GOLGA1, GORASP2, GPER1, GPR101, GPR141, GPR39, GPRC5C, GRAMD1B, GRAMD2B, GRIA1, GRIP2, GRPEL1, HDAC4, HDAC9, HEATR5A, HEPH, HHATL, HIP1, HIPK1, HIVEP2, HOXA6, HPSE2, HS3ST1, IBTK, ICA1, ICE1, IGF1, IGSF1, IGSF11, IKZF2, INSIG2, ITPR1, JADE1, JAKMIP2, JAZF1, KAT6B, KCNA2, KCNK1, KCNK2, KCNQ3, KCTD15, KIAA0319L, KIF16B, KIF3B, KLF12, KLF13, KLHL40, KRT80, KSR1, L3MBTL1, LAMC1, LCP2, LETM2, LGALS8, LIMS1, LIPH, LMNB1, LMOD3, LNX1, LOX, LRP2, LRRC7, LRRTM3, LYPD6B, MACROD2, MACROH2A1, MADD, MAFK, MAIP1, MAN2B2, MAP7D3, MAPKAPK2, MARCHF10, MATK, MBD2, MBNL2, MCTP1, MCU, MGAM, MGAT5, MGST2, MIER1, MIGA2, MINPP1, MITF, MMEL1, MOB3B, MREG, MRPL46, MSX2, MTSS1, MTTP, MTUS2, MYO7A, MYOF, NAALADL2, NALCN, NAT10, NAV2, NCALD, NEDD9, NEURL3, NFAT5, NFIB, NFIX, NLRC5, NOX3, NR2C2, NR2E3, NR5A2, NRCAM, NREP, NRG3, NRXN3, NSMCE2, OGDH, OPRM1, OR6S1, ORC3, OSR1, OXCT1, P3H2, PACSIN2, PALLD, PAM, PANX1, PAPLN, PARD3, PAX7, PCDHA2, PCDHA6, PCDHGA1, PCOLCE2, PCSK1, PCYT1B, PDE10A, PDE11A, PDE3B, PDE4D, PDGFD, PDIA4, PELO, PEX14, PEX2, PIEZO1, PITPNM2, PLA2R1, PLAC9, PLAGL1, PLCB1, PLEKHA2, PLIN2, PLXNC1, PNLIPRP2, PNPT1, POU6F2, PPL, PPP1R1C, PPP1R9A, PPP2R2B, PRCC, PRCD, PRDM16, PREP, PRICKLE2, PRKCB, PRKN, PRR5, PSTPIP1, PTAFR, PTGER2, PTGS1, PTPN1, PTPRC, PTPRE, PTTG2, PWWP3A, QTMAN, RAB27B, RAD51B, RAG1, RAI14, RAMACL, RAPGEF5, RAPGEF6, RASGEF1B, RBM20, RCBTB2, RCOR1, RCOR3, REEP1, RERE, RFTN1, RFTN2, RGL4, RGS1, RGS6, RGS7BP, RIC1, RICTOR, RIN2, RIN3, RND3, RNF19B, RO60, ROBO2, RREB1, RSAD2, RTP3, RUNX1, S100Z, SACS, SASH1, SBF2, SCN3A, SDC2, SDCCAG8, SELENOV, SENP8, SEPSECS, SEPTIN1, SERINC5, SERPINB7, SERPINI1, SEZ6, SFRP2, SH2D1A, SH2D1B, SH3KBP1, SHC3, SHISAL2A, SIK3, SIPA1L2, SLA, SLC12A7, SLC16A2, SLC24A4, SLC25A5, SLC26A3, SLC29A2, SLC29A3, SLC2A10, SLC35B4, SLC35F1, SLC35F4, SLC4A4, SLC7A14, SLC9A6, SMARCA2, SMIM3, SNX29, SOCS5, SORCS1, SORCS3, SORL1, SOS1, SP140, SPHKAP, SPINK5, SPTB, SRBD1, SRSF3, SRSF5, SSTR1, STAM2, STAT4, STEAP1B, STEAP2, STOML1, STX1A, STX2, STXBP2, SUFU, SUPT20HL1, TAAR5, TBC1D10A, TBC1D8B, TBCA, TBL1XR1, TCEANC, TDRD9, TEAD4, TEC, TECPR2, TEK, TENM3, TET3, TEX47, TFCP2, TFF3, TGFA, THADA, TIAM1, TLE4, TLL1, TMEM117, TMEM132B, TMEM17, TMEM255B, TMEM273, TMPRSS11E, TMTC2, TNFRSF21, TNFRSF8, TNIP3, TNN, TNR, TNRC6B, TPD52, TPRG1, TRABD2B, TRAF3, TRERF1, TRIO, TRMT44, TRPM8, TSPAN2, TTC17, TUNAR, TUSC1, TXLNG, UBASH3B, UBE2D2, UBE4B, USP36, UTRN, VAT1L, VGLL4, VLDLR, VRK2, VSIG10, VSIG10L, VSNL1, WDFY3, WDR35, WIPF3, WSCD1, XRCC5, YLPM1, ZBTB20, ZC3H12D, ZC3H14, ZC3H15, ZC3H18, ZDHHC9, ZFP3, ZFP30, ZFP36, ZFP64, ZNF287, ZNF430, ZNF451, ZNF486, ZNF502, ZNF510, ZNF516, ZNF714, ZNF732, ZNF814, ZNF844, ZPLD1, ZSCAN12, ZXDC

Column: 41467_2024_45561_MOESM7_ESM.xlsx-control_vs_KO_1_annotated_di-gene_symbol; 41467_2024_45561_MOESM7_ESM.xlsx-control_vs_KO_1_annotated_di-gene_name
Genes (550): ABCB4, ABLIM3, ACTB, ACTRT1, ACVR1C, ADAM19, ADAM9, ADAP2, ADGRA2, ADGRL4, ADSL, AFF1, AGTR1, AHCYL2, AHR, AKAP13, AKAP6, AKIRIN2, ALDH1B1, ALDH1L1, ALDH2, ALDH5A1, AMOTL1, ANKDD1A, ANKRD44, ANXA6, APBA2, APBB1IP, APOL3, ARHGAP15, ARHGAP24, ARHGAP25, ARHGAP26, ARHGAP42, ARHGAP6, ARHGEF25, ARID1B, ARMC3, ARMCX4, ARSG, ASRGL1, ASXL3, ATOX1, ATP8A1, ATP8B1, ATRNL1, AUTS2, AVL9, B3GALNT2, B3GALT5, B4GALT6, BAIAP2, BARD1, BARX1, BEND5, BFAR, BHLHA15, BSN, C12orf42, C1orf21, CALD1, CAMK1, CAPN9, CAPRIN1, CASR, CCDC15, CCDC18, CCDC187, CCDC198, CCDC88C, CD48, CD5L, CDC42EP3, CDH13, CDH17, CDK5RAP2, CDK6, CDKAL1, CEMIP2, CEP112, CEP135, CEP44, CHST11, CIMAP1C, CITED1, CLASP2, CLDN22, CLMN, CLNK, CLNS1A, CMTM7, CNTF, CNTNAP2, COG6, COL15A1, COL21A1, COL27A1, COL4A4, COLGALT2, CORO2A, CREB5, CSNK2A3, CTBP2, CTPS2, CUBN, CUL4B, CYLC1, CYP4F22, CYRIA, CYSLTR1, CYSLTR2, DAPP1, DCAF8, DCDC1, DCLK2, DDX47, DEFB118, DENND1A, DEPDC5, DHX15, DIS3L2, DLGAP5, DNAAF5, DNAH6, DNAJC1, DNAJC6, DNAJC8, DOC2B, DOCK2, DPYSL3, DRAM1, DRC8, DTHD1, DTNB, DTNBP1, DYNC1I2, EDA, EDEM1, EFEMP1, EHF, EIF3E, ELP4, EML4, EML6, ENOSF1, ENPEP, ENTREP2, EP400, EPHA5, EPM2A, ERGIC1, ESM1, ESRP1, EXOC6, EXT1, F2RL1, FAM107B, FAM110A, FAM135A, FAM13A, FAM180A, FAM221A, FAM3C, FASLG, FBXO21, FBXW11, FCER1A, FCGR1A, FECH, FERRY3, FGGY, FLVCR2, FMNL2, FNBP1, FOXP1, FOXQ1, FRMD3, FRMD4A, FSTL1, FYB1, GADL1, GALK2, GCNT2, GDPD4, GLG1, GM2A, GNAO1, GNG7, GOLGA1, GORASP2, GPER1, GPR101, GPR141, GPR39, GPRC5C, GRAMD1B, GRAMD2B, GRIA1, GRIP2, GRPEL1, HDAC4, HDAC9, HEATR5A, HEPH, HHATL, HIP1, HIPK1, HIVEP2, HOXA6, HPSE2, HS3ST1, IBTK, ICA1, ICE1, IGF1, IGSF1, IGSF11, IKZF2, INSIG2, ITPR1, JADE1, JAKMIP2, JAZF1, KAT6B, KCNA2, KCNK1, KCNK2, KCNQ3, KCTD15, KIAA0319L, KIF16B, KIF3B, KLF12, KLF13, KLHL40, KRT80, KSR1, L3MBTL1, LAMC1, LCP2, LETM2, LGALS8, LIMS1, LIPH, LMNB1, LMOD3, LNX1, LOX, LRP2, LRRC7, LRRTM3, LYPD6B, MACROD2, MACROH2A1, MADD, MAFK, MAIP1, MAN2B2, MAP7D3, MAPKAPK2, MATK, MBD2, MBNL2, MCTP1, MCU, MGAM, MGAT5, MGST2, MIER1, MIGA2, MINPP1, MITF, MMEL1, MOB3B, MREG, MRPL46, MSANTD3-TMEFF1, MSX2, MTSS1, MTTP, MTUS2, MYO7A, MYOF, NAALADL2, NALCN, NAT10, NAV2, NCALD, NEDD9, NEURL3, NFAT5, NFIB, NFIX, NLRC5, NOX3, NR2C2, NR2E3, NR5A2, NRCAM, NREP, NRG3, NRXN3, NSMCE2, OGDH, OPRM1, OR6S1, ORC3, OSR1, OXCT1, P3H2, PACSIN2, PALLD, PALM2AKAP2, PAM, PANX1, PAPLN, PARD3, PAX7, PCDHA2, PCDHA6, PCDHGA1, PCOLCE2, PCSK1, PCYT1B, PDE10A, PDE11A, PDE3B, PDE4D, PDGFD, PDIA4, PELO, PEX14, PEX2, PIEZO1, PITPNM2, PLA2R1, PLAC9, PLAGL1, PLCB1, PLEKHA2, PLIN2, PLXNC1, PNLIPRP2, PNPT1, POU6F2, PPL, PPP1R1C, PPP1R9A, PPP2R2B, PRCC, PRCD, PRDM16, PREP, PRICKLE2, PRKCB, PRKN, PRR5, PSTPIP1, PTAFR, PTGER2, PTGS1, PTPN1, PTPRC, PTPRE, PTTG2, QTMAN, RAB27B, RAD51B, RAG1, RAI14, RAMACL, RAPGEF5, RAPGEF6, RASGEF1B, RBM20, RCBTB2, RCOR1, RCOR3, REEP1, RERE, RFTN1, RFTN2, RGL4, RGS1, RGS6, RGS7BP, RIC1, RICTOR, RIN2, RIN3, RND3, RNF19B, RO60, ROBO2, RREB1, RSAD2, RTP3, RUNX1, S100Z, SACS, SASH1, SBF2, SCN3A, SDC2, SDCCAG8, SELENOV, SENP8, SEPSECS, SERINC5, SERPINB7, SERPINI1, SEZ6, SFRP2, SH2D1A, SH2D1B, SH3KBP1, SHC3, SHISAL2A, SIK3, SIPA1L2, SLA, SLC12A7, SLC16A2, SLC24A4, SLC25A5, SLC26A3, SLC29A2, SLC29A3, SLC2A10, SLC35B4, SLC35F1, SLC35F4, SLC4A4, SLC7A14, SLC9A6, SMARCA2, SMIM3, SNX29, SOCS5, SORCS1, SORCS3, SORL1, SOS1, SP140, SPHKAP, SPINK5, SPTB, SRBD1, SRSF3, SRSF5, SSTR1, STAM2, STAT4, STEAP1B, STEAP2, STOML1, STX1A, STX2, STXBP2, SUFU, SUPT20HL1, TAAR5, TBC1D10A, TBC1D8B, TBCA, TBL1XR1, TCEANC, TDRD9, TEAD4, TEC, TECPR2, TEK, TENM3, TET3, TEX47, TFCP2, TFF3, TGFA, THADA, TIAM1, TLE4, TLL1, TMEM117, TMEM132B, TMEM17, TMEM255B, TMEM273, TMPRSS11E, TMTC2, TNFRSF21, TNFRSF8, TNIP3, TNN, TNR, TNRC6B, TPD52, TPRG1, TRABD2B, TRAF3, TRERF1, TRIO, TRMT44, TRPM8, TSPAN2, TTC17, TUNAR, TUSC1, TXLNG, UBASH3B, UBE2D2, UBE4B, USP36, UTRN, VAT1L, VGLL4, VLDLR, VRK2, VSIG10, VSIG10L, VSNL1, WDFY3, WDR35, WIPF3, WSCD1, XRCC5, YLPM1, ZBTB20, ZC3H12D, ZC3H14, ZC3H15, ZC3H18, ZDHHC9, ZFP3, ZFP30, ZFP36, ZFP64, ZNF287, ZNF430, ZNF451, ZNF486, ZNF502, ZNF510, ZNF516, ZNF714, ZNF732, ZNF814, ZNF844, ZPLD1, ZSCAN12, ZXDC

Column: 41467_2024_45561_MOESM7_ESM.xlsx-control_vs_KO_2_annotated_di-gene_symbol
Genes (1607): ABCA3, ABCA9, ABCG1, ABLIM1, ABLIM3, ABRA, ACAD11, ACAP2, ACAP3, ACE, ACOX3, ACOXL, ACSBG1, ACSL5, ACTB, ACTR1A, ACTRT1, ACVR1C, ADAM19, ADAM28, ADAM9, ADAMTS9, ADAP1, ADAR, ADCY5, ADGB, ADGRA2, ADGRA3, ADGRL4, ADORA3, ADRA1D, ADRB2, ADSL, AFDN, AFF1, AGAP1, AGBL4, AGPAT3, AHCYL2, AHRR, AIM2, AKAP5, AKAP6, ALDH1B1, ALDH5A1, ALK, ALMS1, ALOXE3, ALPK2, AMBRA1, AMOTL1, ANGPT4, ANKAR, ANKDD1A, ANKFY1, ANKRD12, ANKRD23, ANKRD44, ANKRD9, ANKS1B, ANXA1, ANXA6, AOAH, AOPEP, AP1G1, AP1S3, APBA2, APLN, APOL3, AR, ARAP2, ARFGEF1, ARFIP1, ARHGAP15, ARHGAP17, ARHGAP18, ARHGAP24, ARHGAP25, ARHGAP26, ARHGAP27, ARHGAP28, ARHGAP32, ARHGAP42, ARHGAP45, ARHGAP6, ARHGEF10L, ARHGEF17, ARHGEF25, ARHGEF28, ARHGEF3, ARHGEF33, ARHGEF37, ARID1B, ARK2C, ARL4C, ARMC2, ARMC3, ARMC9, ARMCX4, ARSI, ASB5, ASCL2, ASPH, ASRGL1, ATE1, ATF1, ATF2, ATF6, ATG16L1, ATG16L2, ATG3, ATM, ATOH1, ATOX1, ATP10B, ATP11C, ATP2A2, ATP2A3, ATP2B1, ATP5MF, ATP8B2, ATP9B, ATR, ATRNL1, ATXN1, ATXN7, AUTS2, AVL9, AVPR2, B3GALNT2, B4GALT6, B9D2, BAG3, BAIAP2, BARD1, BARX1, BATF, BBS9, BBX, BCAR3, BCAS1, BCAS3, BCKDHB, BCL2A1, BCL2L14, BEND5, BICC1, BIK, BIRC6, BMERB1, BMPR1B, BOC, BPGM, BPI, BRD7, BRF1, BSN, C12orf42, C17orf107, C1orf159, C1orf21, C4BPB, C6, CA10, CABP7, CACNA1A, CACNA2D2, CACNB1, CACNG5, CACNG8, CACUL1, CADM2, CALCRL, CALD1, CALN1, CAMK1, CAMK2D, CAMTA1, CAPN2, CARM1, CASP7, CASR, CAST, CATSPER4, CATSPERE, CATSPERH, CATSPERT, CAVIN4, CBL, CBLN4, CCDC102B, CCDC15, CCDC150, CCDC182, CCDC187, CCDC198, CCDC33, CCDC40, CCDC63, CCDC69, CCDC88C, CCL1, CCN5, CCSER1, CCSER2, CD1C, CD226, CD300A, CD300LB, CD4, CD48, CD53, CD5L, CD69, CD83, CD8A, CDC16, CDC42EP3, CDC42EP5, CDC42SE2, CDC73, CDH1, CDH19, CDH3, CDK11A, CDK11B, CDK13, CDK5RAP2, CDK6, CDKAL1, CDKL1, CDPF1, CDV3, CDYL, CEACAM21, CEND1, CENPE, CEP135, CEP152, CEP44, CERS1, CERS6, CES4A, CFAP74, CFAP95, CGNL1, CHD7, CHMP4B, CHMP5, CHRNB2, CHST11, CHURC1-FNTB, CIART, CIB4, CITED1, CLASP2, CLEC16A, CLIP2, CLNK, CLPB, CLVS1, CMTM7, CNBP, CNIH3, CNIH4, CNOT1, CNTFR, CNTN1, CNTN4, COG6, COL13A1, COL14A1, COL15A1, COL21A1, COL22A1, COL2A1, COL4A4, COL5A1, COLEC12, COLGALT2, COLQ, COMMD9, COQ8A, CORO2A, COX7A2L, CPEB2, CPHXL, CPNE2, CPNE4, CPNE8, CPQ, CRACR2A, CREB5, CRIM1, CRIP3, CRISPLD1, CRLF2, CRMP1, CSF1R, CSF2, CSMD1, CSMD3, CSNK1G3, CST3, CSTF2T, CSTPP1, CTBP2, CTHRC1, CTIF, CTLA4, CTNNA2, CTSL, CUBN, CXCR5, CYLC1, CYP4F22, CYREN, CYRIB, CYSLTR1, CYSLTR2, CYTIP, DAAM1, DALRD3, DAPK1, DAPP1, DAW1, DAZL, DBR1, DCAF8, DCBLD2, DCC, DCDC1, DCDC2, DCK, DCLK2, DCLRE1C, DDR2, DDX10, DDX43, DDX47, DDX60, DEAF1, DEFB110, DENND1A, DENND1C, DEPDC5, DGAT2, DGKQ, DHPS, DHX9, DIAPH3, DIRAS3, DIS3L2, DLG2, DMD, DMRT3, DMRTA1, DMTF1, DNAH10, DNAH11, DNAH14, DNAH3, DNAH6, DNAJC16, DNAJC6, DNAJC8, DNM1, DOCK10, DOCK2, DOCK4, DOCK5, DOK2, DOK5, DPCD, DPP4, DPP6, DPYS, DPYSL2, DPYSL3, DPYSL4, DRAM1, DRAXIN, DRC1, DRC8, DRGX, DSCAML1, DTHD1, DTL, DTNB, DTNBP1, DUSP10, DUSP7, DVL1, DYM, DYNC1I2, DYNLT5, DZANK1, E2F3, EBF2, EDEM1, EDN1, EFEMP1, EFHB, EFNA5, EHF, EHMT1, EIF1, EIF3E, ELAPOR2, ELL2, ELOA, ELOC, ELP4, EML4, EML5, ENAM, ENC1, ENOSF1, ENPEP, ENTPD1, ENTREP2, EPB41L4A, EPHA6, EPHB1, EPHB4, EPHX4, ERAP2, ERC2, ERCC1, ERG, ERI3, ESM1, ESPN, ESRP1, ESRP2, ETFA, ETS1, ETV4, EVC2, EVL, EXOC6B, EXT1, EYS, FAM114A1, FAM124B, FAM131A, FAM135A, FAM13A, FAM13C, FAM180A, FAM184B, FAM216B, FAM221A, FAM32A, FANCA, FASLG, FASTKD2, FBLN2, FBP1, FBXL12, FBXL2, FBXL20, FBXO21, FBXO47, FBXW7, FCGR1A, FCHSD2, FCRL5, FECH, FERRY3, FFAR2, FGF14, FGFR1, FGFR2, FGFR3, FGGY, FHIP1A, FHIP2A, FHIT, FHOD3, FIGN, FILIP1L, FIP1L1, FMNL2, FN3K, FNBP1, FNDC3A, FOCAD, FOXA2, FOXE1, FOXP1, FOXP2, FRMD4A, FRMD7, FRYL, FSTL1, FTCDNL1, FTSJ1, FUBP3, FXYD4, FYB1, FYN, G3BP2, GABBR2, GABRB2, GABRG3, GALNT1, GALNT13, GALNT14, GALNT2, GALNT3, GALNT9, GALNTL6, GAPVD1, GAREM2, GARIN1B, GARNL3, GAS2L1, GAS7, GC, GCA, GCNT2, GCNT3, GDPD4, GEM, GFI1B, GFOD1, GIGYF2, GINS3, GIPR, GK5, GKAP1, GLRA2, GLRX3, GLS, GLT1D1, GLYATL1, GLYATL2, GMNC, GNAO1, GNAQ, GNG10, GNG2, GOLGA1, GOLGA4, GOLGA6L2, GOLGA8B, GOLIM4, GOLM1, GOSR2, GPAM, GPAT3, GPC1, GPC5, GPER1, GPM6B, GPR132, GPR141, GPR143, GPR25, GPR39, GPR65, GPRIN3, GRAMD1B, GRAMD1C, GRAMD2B, GRB10, GRHL2, GRIA1, GRIK4, GRIN1, GRIN3A, GRIP2, GRM3, GRM7, GRM8, GRPEL1, GRPR, GSE1, GSS, GSX1, GTF2A1L, GYG1, H3C6, HABP2, HCN2, HDAC2, HDAC3, HDAC9, HEATR5A, HEBP2, HECTD2, HECW2, HEPH, HERC1, HHLA2, HIF1A, HIP1, HIPK4, HIVEP2, HIVEP3, HLA-DQB1, HLCS, HM13, HMCN2, HMGN3, HMX3, HNF4G, HNRNPAB, HOMER3, HOXC4, HPD, HPGDS, HPRT1, HPSE2, HS6ST2, HSD3B7, HSH2D, HTRA1, HYCC1, ICE1, IDO2, IFNA5, IFNGR2, IFNL1, IFT27, IGF1R, IGFBP3, IGSF1, IGSF9, IKZF2, IL10RA, IL10RB, IL12A, IL17RC, IL18, IL18R1, IL1RAP, IL21, IL31RA, IL3RA, IL40, IL6R, IMMP2L, INHBA, INPP5D, INSIG2, INTS8, INTU, IQCB1, IQCJ-SCHIP1, IQSEC1, IQSEC3, ITGA1, ITGA4, ITGAE, ITGB5, ITPK1, ITSN1, IVD, IZUMO3, JADE1, JAG1, JAK1, JAML, JARID2, JAZF1, JCAD, JPH3, KAZN, KBTBD12, KCND2, KCNG2, KCNH5, KCNH8, KCNIP3, KCNIP4, KCNJ6, KCNJ9, KCNK1, KCNK2, KCNQ3, KCNS3, KCNT2, KCTD1, KCTD16, KCTD19, KCTD3, KDELR3, KDM2A, KDM4B, KERA, KHDRBS3, KIAA0040, KIAA0319L, KIAA0513, KIAA1217, KIAA1549L, KIAA1671, KIF16B, KIF1A, KIF1B, KIF3B, KIF5C, KIFC3, KIRREL3, KLC1, KLF12, KLHDC9, KLHL26, KLHL30, KLHL32, KLK4, KLK8, KMT2A, KMT2D, KMT2E, KRT8, KRT80, KRT85, KRTAP10-6, KSR1, LAIR1, LAMC1, LAP3, LARS2, LAYN, LCP2, LDB2, LEF1, LEFTY1, LETM2, LHPP, LHX4, LIMS1, LINS1, LITAF, LMNB1, LMNB2, LMOD3, LNX1, LONRF1, LOX, LOXHD1, LOXL1, LPAR2, LPL, LPP, LPXN, LRBA, LRG1, LRIG1, LRMDA, LRP2, LRP5, LRP6, LRRC10, LRRC14B, LRRC20, LRRC28, LRRC38, LRRC4C, LRRC7, LRRC8C, LRRC9, LSM1, LSP1, LTBP1, LTBP4, LUZP2, LY6E, LYPD6B, LYRM1, LYRM4, LYZL2, MACC1, MACROD2, MACROH2A1, MAEA, MAFB, MAFK, MAGEC1, MAGEF1, MAIP1, MAN1A1, MAN2A2, MAN2B2, MAP3K12, MAP3K21, MAP3K9, MAP4K3, MAP7D3, MAPK1, MAPK10, MAPK8, MAPKAPK2, MAPKBP1, MAPRE2, MAST1, MAST4, MATCAP1, MATK, MBD2, MBNL2, MBP, MCTP2, MCU, MDGA1, MED27, MEI4, MEIKIN, MEMO1, MEPE, METTL8, MFSD11, MGAM, MGAT5, MICAL2, MIDN, MINDY4B, MINPP1, MITF, MLLT3, MLXIPL, MMEL1, MOB3A, MOGAT2, MORC4, MORF4L2, MPP1, MPPED2, MREG, MROH2A, MRPL46, MRPS5, MS4A12, MS4A14, MSANTD3-TMEFF1, MSN, MSX2, MTMR6, MTSS1, MTUS2, MUC13, MYH14, MYLK3, MYO1A, MYO1D, MYO3A, MYO5B, MYOF, MYOM1, MYT1, MYT1L, NAALADL2, NABP1, NAGPA, NALCN, NAV2, NAV3, NBEA, NCALD, NCAN, NCOA2, NDRG4, NDUFS7, NEB, NEDD4L, NEDD9, NEIL1, NEK1, NEK10, NEK7, NELL1, NFAT5, NFATC2, NFIB, NFIX, NFKB1, NGEF, NHERF2, NHLRC2, NHS, NHSL1, NHSL2, NINL, NKAIN2, NKTR, NKX2-3, NKX6-1, NME5, NMU, NOL10, NOX3, NOXRED1, NPAS3, NPEPPS, NPFFR2, NPRL3, NPTX2, NR2C2, NR2C2AP, NR2E3, NRAP, NREP, NRG3, NRP2, NRTN, NRXN3, NSD2, NSMCE2, NSMF, NTN4, NTRK3, NUFIP2, NUMA1, NUP210, NUPR2, NXN, NXPH1, NYAP2, OGDH, OLFM1, OLFML2B, OLFML3, OOSP4B, OPCML, OPTC, OR10A2, OR10D3, OR2D2, OR2M4, OR6S1, OR7C2, ORC3, OSBPL10, OSBPL3, OSBPL6, OTULINL, OXCT1, OXR1, OXSM, PACSIN2, PADI1, PAG1, PAH, PALM2AKAP2, PANK1, PAPLN, PAPSS1, PAQR8, PARP10, PATJ, PAX2, PAX3, PBX1, PBX4, PCBP3, PCCB, PCDHB3, PCDHGA1, PCGF3, PCNX2, PCP4L1, PDCD1LG2, PDCD6IP, PDE10A, PDE2A, PDE4B, PDE4D, PDE6A, PDGFB, PDHX, PDIA4, PDK1, PDLIM3, PDP1, PECAM1, PEDS1, PELO, PENK, PEX14, PEX2, PFKFB2, PGAP2, PGBD1, PGRMC2, PHF20, PHLPP1, PHYHIP, PI4KA, PIEZO2, PIGR, PIK3C2A, PIK3C3, PIK3R1, PIP4K2A, PIP5K1C, PITPNM2, PKNOX2, PLA2G4A, PLA2G4E, PLAAT3, PLAAT5, PLAC1, PLAC9, PLAG1, PLB1, PLCB1, PLCB4, PLCG1, PLCL1, PLCL2, PLD5, PLEKHA2, PLEKHG3, PLEKHG6, PLEKHH3, PLIN2, PLPP3, PLS1, PLXDC1, PLXNA4, PLXNC1, PMAIP1, PMEPA1, PNKP, PNLIPRP2, PNPLA7, PNPT1, POF1B, POFUT2, POGLUT3, POLE2, POLI, POLR2E, POLR2M, POLRMT, POM121L2, PON3, POR, POT1, POU2AF2, POU2F3, POU3F2, POU6F2, PPARA, PPFIBP2, PPIE, PPM1L, PPP1R12B, PPP1R9A, PPP2R2B, PPP2R3A, PPP2R5E, PPP3CA, PPP3R2, PPP4R3B, PPP6R3, PRAG1, PRCD, PRDM11, PRDM16, PRDX1, PRDX4, PREX1, PREX2, PRICKLE2, PRICKLE3, PRIMA1, PRKAR1A, PRKAR2B, PRKCD, PRKN, PRL, PRMT6, PROS1, PRR32, PRRC2C, PRSS16, PRUNE2, PSAP, PSD3, PSMA2, PTAFR, PTGER2, PTGER4, PTH2R, PTK2, PTPN1, PTPN14, PTPN2, PTPN9, PTPRD, PTPRE, PTPRH, PTPRU, PWWP2A, PYHIN1, QTMAN, RAB10, RAB11FIP2, RAB43, RABGAP1L, RABGEF1, RAD51B, RAI1, RAI14, RALGAPA1, RAMACL, RAMP1, RAP1GDS1, RAPGEF1, RAPGEF2, RAPGEF5, RAPGEF6, RARB, RASA2, RASA3, RASGEF1B, RASGRF1, RASSF6, RAX, RBM24, RBM45, RBM47, RBMX2, RBPJ, RCAN3, RCBTB1, RCBTB2, RCC1L, RCN3, RCOR1, RCOR3, RELN, RERE, RERGL, RFTN2, RGCC, RGL4, RGMA, RGS1, RGS7BP, RHOBTB3, RHOH, RHOU, RIC1, RICTOR, RIMBP2, RIMS1, RIMS2, RIN3, RIT2, RNASE11, RND3, RNF145, RNF149, RNF150, RNF169, RNF19B, RNF225, RNGTT, RO60, ROBO2, RP1L1, RPAP2, RPL3, RPL39L, RPRD1B, RPS3, RPS6KA5, RRAS2, RREB1, RSAD2, RSL24D1, RTL9, RTP3, RTTN, RUNX1, RUVBL2, RXRA, RYR2, RYR3, SACS, SAMD9, SAMM50, SASH1, SASH3, SATB1, SBNO2, SCARB1, SCIN, SCML4, SCN3A, SCUBE1, SDC1, SDCCAG8, SEC14L1, SEC31B, SELENOT, SELENOV, SEM1, SEMA3A, SEMA3D, SEMA4A, SEMA5B, SENP6, SERGEF, SERINC5, SERPINB13, SERPINB7, SERPINI1, SETD2, SEZ6, SF3A2, SFRP2, SGSM1, SH2D1B, SH2D5, SH3BP4, SH3KBP1, SH3RF2, SH3TC2, SHC4, SHH, SHISAL2A, SHPRH, SIGLEC1, SIK3, SIL1, SIPA1L1, SIRPG, SIRT1, SKA1, SLA, SLAMF1, SLC12A7, SLC13A2, SLC15A1, SLC19A1, SLC1A1, SLC1A5, SLC20A1, SLC22A16, SLC22A31, SLC23A2, SLC24A4, SLC24A5, SLC25A40, SLC26A3, SLC2A12, SLC2A5, SLC30A3, SLC35D1, SLC35E2B, SLC35E3, SLC35F1, SLC35F4, SLC38A11, SLC38A3, SLC3A2, SLC41A2, SLC47A1, SLC4A5, SLC5A12, SLC5A5, SLC6A11, SLC6A2, SLC7A14, SLC9A6, SLC9A7, SLCO1B3, SLCO1C1, SLCO4C1, SLIT1, SLIT3, SLPI, SMAD3, SMAD5, SMC6, SMG6, SMIM1, SMIM10, SMIM17, SMIM18, SMIM20, SMNDC1, SMU1, SNAPC1, SNCA, SND1, SNRPD1, SNTG1, SNX24, SNX29, SNX30, SNX32, SOBP, SORCS1, SORL1, SOS1, SP140L, SPATS2L, SPEG, SPHKAP, SPIRE2, SPMIP3, SPOCK1, SPON2, SPRED2, SPRY4, SPTB, SPTBN1, SPTBN4, SPTSSB, SRBD1, SRD5A1, SREBF1, SRM, SRPK2, SRPK3, SRR, SRRM2, SRSF12, SRSF3, SRSF5, SST, SSTR1, ST3GAL1, ST3GAL6, ST6GALNAC2, ST7, STAB2, STAM2, STAP2, STARD8, STAT4, STAU1, STIM1, STIM2, STK33, STOML1, STPG2, STRBP, STX7, STXBP6, SUFU, SUGP2, SUMF1, SUPT20HL1, SUPT20HL2, SUPT3H, SV2B, SVIL, SYCE2, SYNE1, SYNE3, SYPL1, SYT3, SYTL3, TADA2A, TAF4, TAFA1, TAGAP, TARBP1, TAS2R16, TBC1D10A, TBC1D2, TBC1D23, TBC1D24, TBC1D2B, TBC1D8B, TBX18, TBX22, TCEAL9, TCEANC, TCERG1, TCF12, TCF3, TCP11L2, TDRD15, TEAD4, TECPR2, TECR, TEK, TENM2, TENM3, TENM4, TERT, TESPA1, TET3, TFAP2A, TFCP2, TFEC, TGFA, TGFBI, TGFBR2, TGS1, THADA, THBS4, THEMIS, THEMIS2, THOC2, THSD7A, TIAM1, TIGAR, TLE4, TLN2, TLR3, TLR8, TM9SF2, TMC1, TMCO5A, TMEFF2, TMEM121, TMEM131L, TMEM132B, TMEM163, TMEM17, TMEM178A, TMEM184B, TMEM244, TMEM37, TMEM63A, TMPRSS11E, TMPRSS5, TMX4, TNC, TNFAIP8, TNFRSF10D, TNFRSF17, TNFRSF21, TNFRSF6B, TNFSF11, TNFSF4, TNIK, TNIP1, TNIP3, TNN, TNRC6B, TOGARAM2, TOM1, TOP1, TP53TG5, TPCN2, TPD52, TPH2, TPM4, TPRG1, TPRKB, TRAK1, TRERF1, TRIB1, TRIM42, TRIM5, TRIM6, TRIO, TRPC6, TRPM2, TRPM3, TRPM8, TRPS1, TRPV3, TSHZ3, TSKS, TSLIG1, TSPAN14, TSPAN9, TTC17, TTC28, TTC7A, TTK, TTPA, TUBGCP3, TUFT1, TUSC1, TXLNG, TXNIP, U2AF2, UAP1, UBASH3B, UBE2D2, UBE2E3, UBE2H, UBE2Q2, UBE4B, UBR3, UBXN6, UCKL1, UIMC1, UNC13C, UPF1, URB2, USO1, USP20, USP24, USP36, USP40, UTP15, UTRN, UVRAG, VASP, VAT1L, VBP1, VCL, VGLL3, VGLL4, VMA21, VPS13B, VPS37B, VRK2, VSIG1, VSIG10, VSNL1, VSTM2L, VTI1B, VWA2, VWC2, VWCE, WDFY1, WDFY3, WDPCP, WDR18, WDR35, WDR41, WDR7, WDR83OS, WHRN, WIPF3, WNT10A, WNT16, WSCD1, WT1, WWP2, XDH, XPO6, XPR1, XRCC5, XXYLT1, XYLB, XYLT1, YARS1, YTHDC2, ZAP70, ZBED2, ZBTB20, ZBTB38, ZBTB43, ZC3H11B, ZC3H12C, ZC3H12D, ZC3H14, ZC3H18, ZC3H6, ZC4H2, ZCCHC24, ZDHHC19, ZDHHC3, ZFAND2A, ZFAND3, ZFAND5, ZFAT, ZFP3, ZFPM2, ZFR, ZFYVE28, ZHX3, ZMAT4, ZMIZ1, ZNF135, ZNF221, ZNF223, ZNF254, ZNF256, ZNF276, ZNF287, ZNF362, ZNF407, ZNF430, ZNF433, ZNF438, ZNF451, ZNF454, ZNF462, ZNF512B, ZNF518A, ZNF529, ZNF568, ZNF586, ZNF649, ZNF704, ZNF710, ZNF714, ZNF732, ZNF736, ZNF79, ZNF816, ZNF844, ZNF888, ZNF98, ZNHIT6, ZP3, ZPLD1, ZSCAN12, ZSCAN18, ZXDC
